Paper: PMC11149919
Gene lists read by software from the paper's tables and supplementary files (Rummagene). Names were converted to human gene symbols, whatever the organism studied; row order is not kept.

Column: v1.xml-Table_1-Ortholog_in_humans
Genes (5): ADAM10, ADAM12, ADAM17, ADAMTS12, ADAMTS9
